Source: Rummagene, which extracts columns of genes from supplementary tables. Genes are given as human symbols even where the study used another organism, and not in the table's order.

Genes (6): CD34, PTPRC, ANPEP, CD33, CD7, MME
Column: 20040440.nxml--Antibody
Caption: in the total nucleated cell fraction in the blood after RBC lysis 4-mo posttransplantation (**Table I**)  Hematopoietic Cell Chimerism After Human USSC in Utero Transplantation into Fetal SheepCD45CD34Glycophorin ACD7CD3HLA-DRCD10CD33CD13CD20

Paper: PMC2212008
